Paper: PMC10256282
Source: Rummagene, which extracts columns of genes from supplementary tables. Genes are given as human symbols even where the study used another organism, and not in the table's order.

Column: mmc2.xlsx-macrophage_vs_monocyte-ID
Caption: between macrophages and monocytes revealed numerous potential bacterial binding partners on the macrophage surface (**Table S1**)  Table S1. Differential protein abundance analysis for macrophages and monocytes, related to Figure 1
Genes (469): ERO1A VDAC1 FCER1G SSR4 ATP2B1 ITIH2 EHD4 CRELD1 PMPCA CD40 RAP2C MYO1B ITGAX FGF2 CD300A APOO PLSCR1 IQGAP1 VTN NPC1 SLC16A3 CLN5 LGALS3 MOGS NOMO1 GNS SLC27A1 PLIN2 ITPRIP HSPA5 STOM RFTN1 CADM1 LRRC25 NT5E ITGAV TEX264 MRPL18 IFNGR1 ACAA1 SERPINC1 CD63 FERMT2 IRF2BPL B3GAT3 OAS1 SIAE TMT1A GGT1 LAT PLEC GALNT2 TGFBI HLA-C CES2 TLR2 TIMP2 LSP1 CPNE2 IL4I1 GNA11 SLC2A10 MAN2A1 NOTCH2 CD59 ITGAM ABCC3 RAB6A APOA1 GNA13 ALCAM FABP4 OSTC CTNND1 ACP3 TPBG IL10RB APOM ITPR2 CDC42BPB RALA DGAT1 GHITM CD81 PHB2 ABHD12 FSCN1 ADAM10 CYB5R1 TLN1 THBD COL6A2 MYO1C CD36 PSEN2 HM13 STX3 GNG12 FN1 ITGB2 ITM2B MAGT1 TMEM222 CTSB ENPP4 NRP1 ATP13A1 CD109 PTGER4 CD9 HLA-A ATP1B3 PTPRE TM9SF4 SOD2 C5AR1 STARD3NL MDH2 TP53I11 GNB1 KDSR ANO10 C3 APOH YPEL5 LPL PLAUR LTF CYB5R3 PINLYP CKLF SLAMF8 MAN2B1 HSPD1 VASP CTSS APOC2 FERMT3 FAF2 ARMC9 B2M ENG MECP2 ATP11A SLIT1 TCIRG1 FUT8 STX7 CD68 FUCA1 S100A10 IQGAP2 PCSK6 RER1 ATP5PF TRAF3IP3 NPTN TUFM PZP HVCN1 SLC20A2 ITGB1 SLC4A7 VCAM1 ACSL4 TGM2 GNG7 RAB10 MACROH2A1 ITGA2 EMILIN2 GLIPR2 CMTM7 ATP7A MYO6 MTHFD2 TMEM109 NIBAN2 SPATA20 COL4A2 CD47 GSTK1 UTRN FMNL1 SLC16A1 VAMP3 SLC12A6 PECAM1 GPC4 SIRPA APOC1 GC S100A16 ITGB7 MMP9 MSRA SERPINE2 C2CD2L LAMP1 PLEKHO2 NPC2 RECK NUCB1 AMPD3 GAA PAG1 ITGAL RRAS SERPINI1 PPM1L RAB1A GNAQ DYSF FAM20C COL7A1 RAB2B RAB13 PLG SLC9A1 CS RAP1A ATP5F1A MAN1A2 CEMIP ITFG1 ATP5F1B FBLN1 TPM4 EMC10 MAN1A1 RAP1B ADGRE2 HBA1 RP2 P2RX4 ANXA2 SLC26A6 SUCLA2 CHCHD3 C1QBP SCPEP1 ATP1B1 ABCC1 FTH1 SLC37A2 TMBIM1 ANXA11 PTPRJ ATP6V1C2 MYOF TPP1 TMX3 LUM CTSL FGR SLC33A1 APMAP SLC36A1 VMP1 PLOD1 ITIH3 MSR1 PSAP LRRC8C INA ST3GAL1 APOE FLOT1 CTSD SLC23A2 PANX1 TGFB1 DNASE1L1 COL6A1 ADAM9 RALB GALNT4 ATP9A PTGS1 B4GAT1 ITGA5 ASAH1 COL4A1 ITGA3 FAT1 F5 IFI30 CANX MACROH2A2 CD55 MARCKSL1 ATP1A1 COL18A1 HEXB RAB8B DNAJC3 TTYH3 LAT2 MELTF IL1RN NAGLU STBD1 CTSH CD151 HSPA9 SLC5A3 AUP1 HFE TAX1BP3 FAM3C PAQR5 CMTM3 ADAM17 CD44 ANPEP PLGRKT CD163 STARD3 ANXA5 ATP2A2 RAB5A SLC8A1 ADPGK RAP2B CSF1R SRC SPP1 NINJ1 LYN GSN TOLLIP HSD17B7 ECM1 ICAM1 ABCB1 STXBP3 LRRC8A SLC1A3 DOCK10 CD14 UXS1 TSPAN14 MYO5A VIM B4GALT3 LRP1 CD82 SLC30A5 BAIAP2 SLC67A1 MMP1 TPCN1 ALB PLXNB2 ANXA1 TMEM120A HSPE1 GALNT7 SLC30A6 F2 SCARB2 CD22 TOR1A CIB1 SPPL2A MGAT1 CYBA PTGES2 SMPD1 APOOL A2M SLC2A6 TMEM63A GPNMB TRIP10 IL1B RAB29 GDF15 TREM2 ARSA IL16 GOT2 TRPV2 AGRN PLA2G15 RAB43 CPQ CYBB SLC25A3 SCAMP2 TYROBP ANTXR2 SDF2 SAMM50 TIMP3 HEBP1 AHNAK TCTA RAB5C TOR2A SLC31A1 ADGRE5 PLD3 OAS3 MFSD2A CD276 STK10 STK11IP ATP5IF1 ATP6AP2 RASAL3 LAMB3 APOL2 CHP1 TOR4A ATP6AP1 SH3BGRL3 CLPTM1 IGFLR1 S100A6 EVI2B FCGRT MAN1B1 LGALS3BP TIMP1 FH DPYSL2 ITM2C MCOLN1 KRT10 SGSH CD58 CALU STIM2 LAMTOR1 IDH2 SMIM20 HLA-B ITGB5 ATP6V0A1 XPR1 SLC30A7 MBP TMEM65 AHSG HMOX1 MMP14 SSBP1 PHB1 PTPRC HSPA13 APOC3 SERPINF2 STX4 GLIPR1 TOM1 ACVR2A LAMTOR3 NOTCH1 SEMA7A PROS1 SNX9 SDC2 MYO1E DNAJC16 ATP6V0D1 HLA-E BSG TYK2

Column: mmc4.xlsx-TcpF-macrophage_pulldown-ID
Caption: we found 36 potential protein binding partners on the macrophage surface (Tables S2 and **S3**)  Table S3. Significantly enriched proteins from our affinity pull-down analysis with TcpF as the bait and macrophage lysate as the prey, related to Figure 3
Genes (36): CSRP1 DDX3X ERP44 GSN EEF2 ACTB ACTC1 ATP5F1B CALR CCT4 CCT8 RPLP0 HSPA8 PTBP1 MAPK1 CCT7 XRCC5 AHNAK TUBA4A PCBP1 XRCC6 CCT2 LGALS1 FERMT3 PABPC1 EEF1G HNRNPM TWF2 ITGB2 ALDOA HSPA5 ENO1 CAP1 ACTR2 HNRNPC CCT5

Column: mmc3.xlsx-MshA-macrophage_pulldown-ID
Caption: case of TcpF, we found 36 potential protein binding partners on the macrophage surface (**Tables S2**)  Table S2. Significantly enriched proteins from our affinity pull-down analysis with MshA as the bait and macrophage lysate as the prey, related to Figure 3
Genes (22): NUCB1 ITGB2 PLOD1 VIM ATP5F1B ADPGK HSPA5 TGFB1 ATP1A1 ANPEP ANXA2 VDAC1 SPP1 IRF2BPL PLXNB2 HSPA9 RAB5C STOM HSPD1 MMP14 ATP5F1A ITGAM
